Gene lists read by software from the paper's tables and supplementary files (Rummagene). Names were converted to human gene symbols, whatever the organism studied; row order is not kept.

Genes (1976): GJB2 PLEKHA7 CXADR TUBB3 NKAIN4 MYO1A TMEM72 ASIC2 KCNK5 ABHD2 GABRA2 ANKRD30BL SPDEF PHKA1 ACTL8 DNAAF3 RIMBP2 PPL MPZL2 CA2 SDSL NOS2 SLC6A7 VCAN CYP4F2 FOXH1 OTX1 CTAGE6 DDC CPA3 PUS7 CYP2W1 SLC3A1 FNBP1L SULT4A1 DMKN MYORG PROM2 SLC7A1 DKK1 OLR1 LAMB3 GLB1L2 SLC22A2 CIMIP2C KRT86 MUC5B PITPNM3 UBE2C HCN1 MBOAT2 CHGA CREG2 PIRT EPYC NCKAP1 BMP7 MSR1 CCNI2 FGFR4 LRATD2 R3HDML SEMA3B BARX2 HMGB3 GAL3ST2 SOCS6 ACE GSDMA SALL4 SAMD12 DLG5 LY6G6C MELTF SP8 CRTAC1 AMOT SACK1B EPN3 CBLC PHLDA2 PIGZ KCNK2 TM4SF4 FGF19 EPHB2 STYK1 C1QTNF12 DLEU7 INSYN2A CKB CLDN23 HKDC1 ST14 SLC28A2 TMEM132A FUT3 CKAP4 VSTM2L DHRS2 MALRD1 IRF6 CA7 DIAPH3 TTLL2 MEP1A MSMO1 WFDC10B ARHGEF10L PRR36 SLC9A3 PGC CHAC1 KRT17 COL8A1 WWC1 DPEP1 CBX2 IGFL4 SFN RHBDL1 LGR4 CCDC175 SLC39A4 IL36R ILDR1 DNAJC12 CLEC5A LYPD8 OLFM4 RSPH3 LY6H ABLIM2 CRB3 GPRC5D HMX3 CCDC148 COL5A2 CYP2B6 GOLM1 KLK8 SLC25A47 RAD51AP2 GPR160 ALDH18A1 PKIB ACE2 PACSIN3 NPC1L1 ARHGEF5 WNT4 SP6 CXCL3 TMEM139 NHSL1 IGF2BP3 MSI1 PPFIA2 LRRC19 OCLN SLPI GAL SULF1 MMP10 FSIP2 MOSPD1 SLC39A5 SSTR5 ZNF695 GPR143 PHETA1 ALPI CPZ ERBB3 ARTN TLCD3A ERN2 GAST CCN3 MUC20 GRPR SORCS2 SCAND3 SHH MICAL2 FA2H RAPGEFL1 VANGL1 CST2 SLC13A3 CTTN ALDH3B1 MUCL3 TMEM82 THEM6 IGFL2 SLC67A1 LCN12 NHSL3 HSD11B2 SDCBP2 PLP1 VGF EN2 SBSN ASGR1 FNDC1 PDZD8 RTKN DHCR7 KLF5 COL5A1 RSPO2 CYP1B1 CTSV KLK4 FGFR3 OVOL2 SLC5A12 CFAP52 S100A2 MYH14 RNF128 CDH7 TMPRSS3 DSC3 CHST13 SOX1 ULBP2 NEK5 CFTR HEPHL1 AXIN2 ETV1 CRACR2B GDPD2 FBP1 TBX20 KRTAP4-1 TFRC RBBP8NL MET ENC1 TM6SF2 CCNJL EPHA10 AQP12B ADAMTS2 SRC ABO CLDN9 GTF2IRD1 SPDYC ACY1 TM4SF5 LXN DCX IER5L PSCA GAD1 PRKCG POGLUT2 SLC5A1 DDR1 NAGS ATP7B DRGX AREG ZNF57 PRR15 GOLT1A ALDH1L2 CDR2L MEX3A KCNH2 NBPF4 SHROOM1 BTBD16 DKK3 CADM4 HECW1 CXCL17 IL17RE PLCB4 COMP CYP2J2 RGS4 SH2D4A ASPN DIO2 ZG16B ARSL SPATA46 LRRC8E NUP62CL AGAP1 FKBP10 FOSL1 PLAAT2 ANXA4 B3GNT8 CDHR1 RARRES1 TM4SF20 DLX3 GGH TNNC1 PCDHB14 CCL13 YBX2 TMEM238 TMEM151A BACE2 SMIM24 ENTREP2 REG4 SLC52A3 HUNK SYT8 APOC1 SFRP4 CLDN19 ST6GALNAC5 SLC6A4 GALNT6 MIPEP SMAGP SLC17A4 KDF1 HOXB7 TMPRSS4 HOXA3 CYP4F3 KIAA1549L NXPE2 DNAH2 LRAT ARMC9 MYOZ3 P4HA1 CAPN13 ELF5 PLPP2 DNMT3B SERAC1 CELF5 AGRN SLC39A2 SPOCD1 PAEP GFAP KRT8 TCN1 ULBP3 AKR1C4 KCNG3 ZNF488 WFDC3 ADAM12 CYP2F1 HOXA2 ST6GALNAC2 ARHGAP40 ECM1 LCN2 TMEM40 EPHA2 PRELID2 SNCA PYCR1 LRRC4C ETS2 FAM131C ADGRA3 MTHFD1L TMEM176A GLOD5 ZC2HC1C CAPN9 XPNPEP2 CDC42BPG TNNT1 HDAC11 HES1 GPRC5A SLC1A1 CHST1 PODXL2 DNAH14 MFAP2 EPS8L1 TMT1B SIX4 GALNT12 RAB3B PRSS3 PPBP FAR2 IL11 F7 PRSS16 C3orf85 HGD SLC6A20 HTRA4 ALDH1B1 PITX2 C6orf132 CDH17 GRAMD2A SLIT2 SLC22A4 ALPG HOXB8 CDCA7 GIPC1 AURKA LMX1B CA12 PCSK1 SLC44A4 MACROD1 ART5 PAX6 TFF1 PGBD5 GGCT TFCP2L1 TRIM31 ANKRD22 NPY CAPN8 GEM PLXNB1 LPIN3 USP54 C1orf116 SYT14 DSP MYO6 HABP2 OSCAR TEX11 CREB3L1 CDHR5 SAMD13 ASPHD1 CCKBR ANO1 PAQR5 MLPH SNX7 SPATA17 PADI2 ASB4 MYOM3 MEX3D SKA3 MPST LSR LAMC2 STPG4 PNPLA1 OBP2B RBFOX1 IL17RD KHDRBS3 HSPA4L RASGEF1C RNF39 ADPRHL1 CDK18 KLHDC8A NHS AGR2 SEC14L2 CHSY3 STEAP2 DSG2 TGFB2 BMP8B CITED1 FPR3 COBL FOXE3 SLC26A3 ZC3HAV1L SPINT1 C1orf210 OXGR1 FOXD1 GAP43 TMPRSS2 EPS8L2 DRP2 TJP2 CHRM3 LRRC73 C9orf152 KDELR2 KRT23 CRYL1 PADI1 TBX10 RETNLB CDC50B BEAN1 CYP3A5 SLC52A2 KLK7 SLC30A1 HMGA2 UNC5B ZIC2 GSTA1 CTAGE9 LRRC9 HS3ST5 ARHGEF38 DNAJC6 EPB41L1 SLITRK5 CXCL1 TMEM54 TINCR IGF2BP1 TMEM98 SATB2 GNGT1 PLP2 CACNG4 CLDN12 HOXB13 DKK2 NR1I2 MAP7D2 CMTM4 CYP4F11 ELOVL6 INPP5J NIPAL1 RASEF DEPDC7 NRXN1 CLEC19A PRIMA1 CLDN7 CDHR2 TM4SF1 TMEM215 ADH4 HES2 ABCC2 SOWAHA FCGR3B EHF KRT40 KIAA2012 PLBD1 PSAT1 PITX1 RAB15 GABRB1 ADAMTSL5 ZNF703 ENTPD2 SCNN1A PHYHIPL SYT4 TMEM145 TMEM45B FABP1 ANXA8L1 CCDC74A TGFA NAT2 GPR39 ADAMTS14 NXPE4 OMD CARTPT GJB5 PNMA2 PRSS2 BRINP1 ZNF750 LRIT2 PLEK2 GRP OIT3 PLA2G12B FOXD2 MYO10 LONRF3 THBS2 OTUB2 ALDH3B2 TFAP2C HAS3 REEP6 GRIK2 GBX2 STOML3 CTAGE15 CYB561 SLC6A8 PTPRN UCN3 TWIST1 HAS2 CDH15 HOXB6 CKMT1A RAB6D CST6 PLCB3 PON2 FAM222A PCSK4 HNF1A KPNA7 STC1 CYP4F12 ANXA2 RAB11FIP1 LGALS3 NFE2L3 QPRT XDH CEACAM18 PIGR QSOX1 TBC1D8B AQP12A ANXA13 SLC10A5 FAAH WNK2 UPK2 POU3F2 SPMIP5 PLEKHA5 KRT6C KIF1A TBX3 NKD2 C11orf86 C3orf80 ELF3 POU2F3 NQO1 NKAIN3 PAX9 RPP25 UBXN10 TAFA5 CBARP ARHGEF35 TFF3 CCDC33 CHP2 PCSK9 AP1S1 GALNT5 COL12A1 FAM181B LRRC36 MYEOV PARD3 CEACAM7 GUCA2A PPP1R14D FAM110C NEBL PRRG2 ATOH1 PCDH10 PPP1R36 F11R SFTA2 URAD CLDN1 SLC12A8 FHIP1A AADAT PDZK1IP1 NKD1 ADAP1 ZNF185 TMEM125 MANSC1 SLCO4A1 LGALS4 TAF7L MLEC DOC2A NHERF4 ZBTB7C TUBAL3 P2RY2 SCRG1 SNTB1 IL1RN ASCL5 RP1 IGF2BP2 ANXA10 CPLX2 BTC DOK4 EGFL6 NCAM2 RASSF10 ZIC5 KISS1 CSTL1 PLCH1 KLHDC7A GFRA3 MNX1 DEUP1 UGT2A3 NOX4 NRCAM ALDH3A1 FUT2 PMEPA1 MS4A8 KLK12 SLC35D3 DCBLD2 MUC1 ERICH2 VSTM5 KRT13 ANGPTL7 SSH3 DPCD GPX2 SAMD5 DEFA6 UGT1A1 CD24 RAB27B PRDM13 AVPI1 EGLN3 BCL2L15 LAMP5 LHFPL3 GSDMC ECEL1 H1-0 FOXQ1 DMBT1 ITGB8 PLAU TESC BAIAP2L1 C2orf72 GLYATL1 KRT83 SCGB3A2 KLHL35 STX1A PLA2G4E BIRC7 RNF183 NBPF6 PDIA2 ALDOB ASS1 SLC9C1 FABP2 GAS2L3 ARHGEF16 RIIAD1 SV2C ANKRD30B FUT6 P4HA3 GPR158 SLC35E4 GALNT3 USP43 PAK6 PDSS1 ABCA12 NOS1AP ANTXR1 CBY2 CHPF QPCT MAG HES6 MANEAL DECR2 MECOM LYPD6 SLC2A12 BTNL3 MACC1 C1orf105 BEND3 KLC3 ARSI SQLE EFNA2 IGSF23 CSTB KLHL23 PIMREG MAL2 WIF1 COL22A1 CGB5 KERA TBC1D30 TSPAN1 DRAXIN CA13 CLDN14 NPY4R DOCK5 NTSR1 MAB21L3 GABRE FXYD3 TMEM144 GCNT3 PLXNB3 FN1 TNFRSF12A PAX8 RIN1 TIMP1 ROS1 BICDL2 PRSS8 FEZF1 KCNJ15 ASCL2 EMX1 TUFT1 MOGAT3 NEU4 TNFSF18 IL20RA MICALL2 MARVELD2 CHDH C3orf52 LEFTY1 ITGA2 CST1 HOXA13 ABCC3 AKNAD1 TMC7 FXYD4 VSNL1 OGDHL TP53AIP1 FGFBP1 VDR GRHL2 SGPP2 CST4 MXRA5 MMP15 CCDC198 COL17A1 ADAMTS19 KCNH6 RHOD LYZ OLFML2B ELAVL2 EMILIN3 CYP3A7 GPA33 GP2 HHLA2 TRIM2 CCL26 HNF1B S100A14 GALE FOXD3 SOX11 MGAT4B RAET1L SERINC2 FRMD5 NBL1 MTMR11 TGFBI EPPK1 CDX2 SCEL FUCA2 KIF12 ARX RIPPLY3 OMP POU5F1B SLC9A2 ESRP1 STK31 GGT6 MT1H CEACAM1 TMPRSS5 PNPLA3 COL2A1 CCND1 GPR35 AIFM3 TRIM36 MOXD1 ZDHHC9 FAT1 ANOS1 TPMT ADORA2B ATP2C2 RIMKLA IQANK1 AQP5 CCN2 SLC2A10 MMP3 OVOL1 PCP4 LRRC26 RHBDF1 TSPAN12 CDK5R2 KRTCAP3 PLAUR CYP39A1 GRB7 CLDN2 SPRR1A PCDHGA1 GATA5 MDK BGN LPCAT2 FRK CCN4 FFAR4 KRT18 AMACR SOX4 TGIF1 TRPV4 COL16A1 SLC25A10 PRR15L TRPM5 CLBA1 RAP1GAP HNF4A PIWIL1 OXTR NWD1 AGR3 TNNC2 SULT2B1 CDA PLA2G2F IL36G A1CF LRRTM1 CLIC3 ARSD LGALS7B F2RL2 ERLN LEMD1 C9orf50 MSX2 C4BPB NDFIP2 AUNIP CD276 SOSTDC1 ACP3 JPH1 MB21D2 ACSL5 SLC2A1 CNTN2 NOX1 ITGA11 CYP24A1 GALNT4 MUC3A PROX1 ELFN2 MGAM KIAA0319 SCN7A AADAC ARHGEF28 RHOV FREM2 KDELR3 KRTAP5-1 DSG4 IL22RA1 ARHGAP32 PLLP SERPIND1 BATF2 COL6A3 CYP2C9 SLC31A1 CXCR2 RIPK4 SHF NPAS2 BSPRY NCMAP TPRN DEGS2 KIAA1549 KRT7 SPTBN2 MISP3 CDC42EP5 DHCR24 WNK4 COL1A2 GDNF TMEM141 PODNL1 KIF4A KCNK1 NEFL CACNB3 FOXA1 TTLL6 THBS4 WDR72 ARFGEF3 HRH1 MOCOS DNAJC15 PLA2G10 TNFAIP6 TMEM52 NSG2 CHN2 SLC38A5 FERMT1 MMP14 FOXA3 SLC30A10 TMEM184A FRRS1L S100A16 EVX1 TTBK1 LMO7 GPX8 P4HA2 CCL24 IFI27 CHRDL2 CACNA1D IGFBP2 NMU PLS1 CRIPTO MATN3 FOXA2 GPR84 MCU DKK4 TIGD4 MUC17 TDRD5 EDN2 SSTR1 WDR31 AQP9 CACNG8 BBOX1 GOLGA8G CLDN18 DLX1 TACC2 EPS8L3 FMN1 TNFSF15 HEPH PTK7 SMPX ACAN SLC44A3 TRPM4 NAALADL2 SHTN1 COL4A1 ITPKA SAXO5 SLC13A2 TRIM15 ITGAV CTTNBP2 HPGD NXPE1 WNT2 CAMSAP3 KCNQ3 MUC4 ARSJ KCNJ3 NR0B2 ASB9 MFSD2A ASL DHH PPP1R14C MT1G KRT12 AHCY MAGEB17 SLC30A2 PPP1R13L PROC ZNF774 NSUN7 PPP1R16A PRSS12 LYPD6B TOX3 DEFB1 OPLAH HS6ST2 TRIM10 MYRF RHPN2 BAMBI MGAM2 XYLB CDH1 PGAP4 PROSER2 EVA1A DCDC2 DNMBP GREP1 PCDHGA10 LRP6 CPA4 AMN NEURL3 GAL3ST1 ECT2 RHCG NXF3 ZNRF3 ABCA13 MMP2 FOXN1 HTR1F MTTP NEK3 DSG3 GRM1 SACK1D BCAS1 GRIN2B CNKSR1 ABHD17C USH1C DRC11 EPHB4 NLRP12 SH2D5 MSLN ESPN CFAP65 STC2 BAIAP2L2 SMKR1 FZD5 ZNF214 KLK10 IL37 ITGA6 TMEM97 KCNQ1 SORD SACK1E GABRB2 TMEM278 ATP1B1 SERPINB5 DDAH1 PCDH8 EPHX4 RCOR2 MELK CXCL11 NALCN CCR3 EXPH5 CNDP1 SMIM22 PLA2G4D CFAP144 CLRN3 PRSS23 BMAL2 KRTAP5-5 PCDHGB5 ZNF697 HOXB5 SOX10 SYTL5 UNC93A NKAIN2 TBC1D2 AUTS2 IMPG1 DHRS11 DQX1 MISP DMRTA2 KCTD4 SACK1A ZNF536 EFNA4 MUC5AC FOLR1 SLC25A48 SLC7A5 DEPTOR COL10A1 PLEKHA6 LAMA1 ATP9A POU6F2 INHA CLDN6 SPINK1 ST18 MPP4 FRAS1 RASL11B KLK13 SLAMF9 IGFN1 LRATD1 TRIM40 HPCA PAQR4 CHST6 NIBAN2 CHMP4C L1CAM TMC4 PROM1 CARD10 ONECUT2 SOX9 BLACAT1 CERS6 SDS GDA CACNG1 SGK2 SH2D6 SH3RF2 CXCL8 MYO5B C6orf15 LRRC75B PTPRD LOX SHROOM2 SMIM32 IER3 CGREF1 MMP11 MYH4 PARD6B LANCL3 BTNL8 B3GNT3 FAM135A LYPD3 CLDN3 IGSF3 BZW2 KRT6B FSTL5 CDKN2A VENTX STX19 ITGB4 SLC16A3 ASAP2 DLX2 CDH10 FER1L6 ELAPOR1 GJB3 CYP2C19 HPDL BCO1 RFLNA SLC7A9 TCF23 CTNNA2 VGLL1 GABRP GPRC5C C1orf226 GIPC2 MGP COL9A3 CLDN4 LIPH UGT1A6 TRIM58 CRYBA2 ANKRD40CL ADGRG7 ATP8B1 SLC7A11 GPRIN2 SLC15A1 ADGRF4 INHBA LACTB2 NEUROG2 KLK11 SLC7A8 ISM1 TGFB3 PRDM12 PSORS1C2 CRYZL2P-SEC16B MMP8 GABRD ANKRD9 S100A10 B3GNT5 TAS2R38 CLCN2 KCNK9 FLRT3 GFUS CDH16 FAM3D SRMS C5AR1 HOXD13 LRP11 LRRC15 SPOCK1 CYP26A1 GPNMB HOXA11 ERBB2 CD9 AKR7L EREG C1QL1 MPZ UCN2 DAGLA DCSTAMP F2R SH3BP4 RNF186 PPFIA3 ANKS4B FCGR1A NR6A1 MMP13 MXD1 JUP TMEM132B KRT20 NGEF MCMDC2 TRIB3 RAB17 KLHL13 PLEKHN1 CRABP1 ABHD12B SERPINE1 HOXA9 FBXL6 MCIDAS TEAD4 AOC1 CDH19 RBM47 CRYM DAPL1 AKR7A3 SYT7 CKMT1B ALLC MNMIP1 DNTTIP1 TSPAN6 BNIP5 PTGES3L SHISA9 TMPRSS13 GPM6B PRXL2B GLRA2 ERO1A MAB21L4 NOXA1 MALL EPHA7 PLEKHG6 VSIG2 ITGBL1 F12 PERP CATSPER1 PON1 SLC6A14 GABRA3 EFNA3 RBP2 PTPRZ1 BCAR1 PHACTR3 MTCL1 TMEM150B GRHL3 VDAC1 FAP ESYT3 TACSTD2 SLC44A1 WFDC2 MMP7 EEF1AKMT4 SACK1F AP1M2 BDKRB1 TRH MUC12 TMEM253 CEL SLCO1B1 C6orf141 TNNI3 EPHA5 CTHRC1 ARHGAP39 TMEM92 TMEM171 PLEKHS1 LIF GRK1 TMEM52B SPRR1B LGR5 CASP5 PPFIA4 COL28A1 CDCP1 B4GALT6 OBP2A SGMS2 GJB4 FOXS1 AQP8 GJB1 TMEM51 IGSF9 EPHB3 GNG4 RDH12 HHIP PTPN3 PRELID3B MYADML2 RAB19 GFPT1 LLGL2 SHROOM3 WNT7B KRT80 RXFP4 COL1A1 C5orf46 SLC39A11 GXYLT2 KRT6A CES2 CERCAM SERPINA10 MYBPC1 SHC4 CDH3 PKP3 GSTO2 ANXA8 SYT10 PDX1 TENM2 SOWAHC GDF15 CCL7 GRHL1 KCNE3 CHST5 NUDT10 CFB LAD1 S100A11 SHB BHLHE40 ABHD11 SEC14L4 ZP3 PHGR1 CADPS EIF6 B4GALNT3 UGGT2 PRND CYP2S1 PTK6 AJUBA P3H4 TREM1 VEGFA HOOK1 FIBIN ONECUT3 SP5 KRT15 UGT2B7 VWA2 NEK2 MYH16 APLN CDS1 KRT81 NPTX2 LRRC31 KLK6 ALDOA KCNS3 STRA6 BAIAP2 CRIPTO3 MST1R RNF223 CHRNA5 ADGRG1 EGR4 PCDH1 PVR SEMA3C MOGAT2 TINAG FHDC1 SOX2 GLCE FIBCD1 MAB21L1 CYP51A1 DRD2 EPHA8 CFAP92 PLCD3 SDR16C5 TST SLC38A4 GPR78 MYH15 KCNJ2 F2 RAB25 SCG2 IBSP ULBP1 ZPLD1 GOLIM4 CPA6 BMPR1B CDX1 SIM2 RAVER2 POU2AF2 NLN OR2A7 NMUR2 TMEM200A PDIA4 SEMA4G FCGR2A ELMO3 NPSR1 ANKRD18A NANOS3 CENPW ADAM9 MT3 BMP4 NRARP CTH PRRG4 KRT19 LRRIQ4 C2CD4A EDN3 DLX5 DUOX2 MARVELD3 DPP10 UGT8 ADGRF1 CORIN PMP2 SYNGR4 IGFBP1 SHOX2 RHBDL2 DSC2 STEAP3 TTYH1 PRLR GUCY2C CLCN5 CCDC9B FNDC10 STARD10 THY1 SLITRK6 COX6B2 AKR1B10 LMTK1 SEZ6L2 MUC13 MROH7 ENTPD8 TXN SHISA2 SULT1E1 PANK1 MYO7B LNX2 TH FHAD1 PPP1R1B CTBP2 FGF18 CPNE7 TMC5 GRTP1 ST6GALNAC1 LAPTM4B PALM3 FOXJ1 PRR5L OR2AG2 NOTUM IRX2 SHC3 NTM KIF26B MATCAP2 UPK3A AMELX NR2F6 APCDD1L CTSB SFRP2 CCNP ARL14 INAVA METTL27 FARP1 SERPINA1 MMP1 LHFPL7 NCR3LG1 SLC22A11 NUDT15 GREM2 TNFRSF19 LZTS1 TFF2 PCBD1 MRPL13 EFNA1 SSX2IP PKLR GPSM2 FABP6 CD177 CCNO NAPRT MYO1D CHRM1 LURAP1L SPR TAC1 DACH1 MMP20 WASL SDC4 ASIC1 PON3 PPM1H MYB SFRP5 RAET1G CAMK2N1 SLC26A8 ESM1 ACOT11 CTXND1 HTR2B HMGCS2 PLXDC2 TTPA PSORS1C1 POSTN RAET1E MAP3K21 XK RP1L1 F2RL1 CRYBB3 FAM3B CPA2 PRSS22 HEPACAM2 VWA3B PLEKHH1 LY6G6D PTPRU SPP1 PPP1R26 CD164L2 PTPN5 MCEMP1 LIPG HTR1D HAPLN1 CXCL16 ATP10B SPIRE2 CFAP263 GMDS CRYBG2 CYP2C18 OR51E2 SOWAHB LY6G6F HOMER1 KHK NTMT2 SLC12A2 POFUT1 TLCD1 CEACAM5 ETV4 DSG1 SPRED3 POF1B TOM1L1 CCIN PRSS33 PFKFB4 RAB40B SPINT2 GRIK3 LRRC66 CA9 CAPN5 RETN STEAP1 KLRG2 SULT1C3 MAGI3 PLOD3 RAB5IF STMN2 CYP19A1 CASK FHL2 SLC26A6 PI3 EPCAM SACK1H ART3 AFDN PCSK2 NPNT COXFA4L3 KRT16 TTC6 CREB3L3 MYOF PTPRR EFNB1 RNF43 DACT1 AHNAK2 DNAJC22 WFDC13 LRRC1 GPR37L1 COL3A1 DMBX1 LRG1 IL17RB SNAI1 CGB8 SLC16A1 AQP6 SLC28A3 FGF14 EFNB2 SLCO1B3 MAP7 SYT13 CEP170B IQCE TRIM29 PRR5-ARHGAP8 SPARC MAPK15 CTXN1 HOXD11 PTPRO IYD ACBD7 PRAP1 LGR6 IHH STX3 GOLGA8F VSIG10 PAK4 NAT16 GNPNAT1 MMP12 ARHGAP8 MRAP2 ALPP PKP2 DLG3 CGN TONSL CDH11 DUSP9 LRP4 PTGFRN BCL2L14 REPS2 SHANK2 TTC39A DNAAF11 ANKRD13B PLPPR3 PRRT1B EVPL PLA2G4F S100P TJP3 ADGB ITGB6 SERPINA4 TREM2 ANXA3 FAM227A INSC HR DIPK1C SH3TC2 EPB41L4B TNNI1 ANLN MKRN2OS CCL15 FGF5 PNLIPRP2 C5orf52 IRX5 FOXL1 CLIC5 GRM8 ESRP2 PRG4 CMTM5 SULF2 A2ML1 TFAP2A PAH GRIN2D ITGA3 BCAN STXBP6 LUM XKR9 TSPAN8 CANT1 ISM2 HSD17B2 CES3 IQGAP3 CCDC187 MROH6 SNORC KBTBD12 TNS4 B3GALT5 FCGR3A COL11A1 NECTIN1 HNF4G CALU SLC35A2 DNAH5 CTSK CFAP74 BRSK2 FGF20 VIL1 SMIM31 PLPP4 CEACAM6 LOC102724971 KIF5A ID1 GLI2 TLDC2 DUOXA1 CERS1 HOXA10 S100A6 TMEM238L SDC1 SAPCD2 PGCKA1 TLX1 NECTIN4 SLC11A1 MID1 AMBP SPACA4 CNGA1 LGALS7 CTSE HOXB9 SMPDL3B STAP2 SPMIP1 LZTS3 APOBEC1 CILP2 ENKUR RSPH1 KCTD14
Column: 41467_2025_63200_MOESM7_ESM.xlsx-Annotation-Supplementary_Data_5_Functional_over-representation_analysis_of_up_regulated_metastatic_LNs-associated_DEGs

Genes (1977): SRMS MRPL13 FHIP1A CTTN COL3A1 HOXA10 GFUS FAM131C DKK1 HMGB3 TCN1 ZNF695 SYT14 MMP10 COL12A1 AP1S1 BBOX1 TDRD5 BTNL3 RHOV DHRS11 SEZ6L2 GPM6B FGF14 SEC14L2 F12 CDH7 MYO7B GRTP1 GABRA2 SLC5A1 ISM1 CFB GNG4 P3H4 RNF39 TMEM151A IQANK1 SOWAHA ELMO3 TMEM54 CKMT1A MTTP ITGB4 TREM2 CTHRC1 WFDC3 PCBD1 LCN12 PPP1R26 KRT13 OPLAH ARHGAP8 VANGL1 VENTX ARHGEF38 ASPHD1 PDIA2 MAGI3 PHACTR3 SHROOM1 LYPD6 TMC4 PRSS23 COBL MEX3D STMN2 RHBDF1 BCL2L14 THBS2 NEK5 CHST6 LMX1B SLC5A12 CHPF DPP10 ZBTB7C VSIG10 ANXA8L1 SHC4 TMPRSS2 SATB2 PLPP4 ANXA10 TWIST1 CIMIP2C EN2 TMEM52B MYO5B APCDD1L SPDEF HES2 DEFA6 GRP TFAP2C PCDH10 ZG16B DSC3 ADAMTS14 GUCA2A CST4 COL8A1 ULBP1 SLC26A8 SLC25A47 MAPK15 CAMK2N1 OTUB2 HHLA2 P4HA1 AMBP IGFBP1 DSC2 KLHL13 SLC6A14 GUCY2C SDCBP2 PIRT OR2AG2 BTC C3orf52 PGAP4 CXADR KHDRBS3 IGSF9 ACY1 HEPHL1 MAGEB17 B3GNT8 TLCD1 SDS VCAN LGALS7 GJB2 NXPE4 NQO1 MST1R SAXO5 DPCD C11orf86 TM6SF2 CRYM LPIN3 PPP1R14D KCNH2 ANKRD30B GAL3ST1 CYP4F12 CPZ MYADML2 IQCE TMEM253 GPR37L1 DNTTIP1 ATP10B PRXL2B FBXL6 SDSL CHMP4C GPRC5D KCNK2 OVOL1 MANSC1 FN1 SSTR1 IRF6 PLA2G4E RBP2 HSPA4L TXN LXN IL17RB HOXA9 CDHR2 PSORS1C1 COL11A1 ENTPD2 WNT7B C5AR1 UPK3A CASK KERA PTPN3 TLX1 ANKRD30BL LMTK1 CBX2 MOCOS PAQR5 CDS1 LRRC31 HNF1B BTNL8 FAM3D SSTR5 UNC93A EHF SLC17A4 SLC25A48 CFAP52 KRT80 ZC3HAV1L PAEP DEPTOR DLG5 TCF23 IRX5 TMC5 PCDHGA1 FGFR4 NPNT F2R SLC39A5 MYH14 MGP HSD17B2 EPB41L1 ULBP3 GPR160 APOC1 GPR35 DUSP9 SHOX2 MCEMP1 TFF3 DSG2 C1orf226 ZNF697 LEMD1 TSPAN1 LYPD8 FA2H FNBP1L MAL2 ENTREP2 ADGRG7 COXFA4L3 LGALS3 ASS1 CCDC33 GJB3 MARVELD2 CST6 KDF1 ZIC2 KCNJ2 ADAM9 CXCL1 METTL27 B3GNT3 TLDC2 CADM4 UCN2 SLCO1B3 CYP2S1 PLEKHA5 NOX1 KRT18 PACSIN3 IGFBP2 SMPDL3B UPK2 ABHD11 SP6 ETS2 SLC13A3 GFAP ARTN PON3 GPR39 CYP24A1 GDPD2 EPHX4 ABLIM2 CRB3 NCKAP1 ZDHHC9 CDH19 WNT2 CLDN19 CXCL17 KCNQ1 CCDC198 KLK8 ZNF185 CCNO TMEM184A GLCE CDH15 FABP6 GRPR LRRC1 ADGRA3 RIIAD1 MTHFD1L GRB7 SH3RF2 GALNT4 SLC26A3 NXPE1 PRR15 SMIM32 SCG2 FCGR3B KIF26B HS3ST5 ZIC5 MYOM3 RNF223 CAPN5 OVOL2 PAK4 ALPP NKD1 TOM1L1 CHGA NR1I2 USP54 LRRC26 KLHL35 DOK4 CYP4F3 SLC7A11 FCGR3A PPFIA3 ANXA8 TST ADPRHL1 CTAGE15 TMEM40 DKK2 GOLM1 TIMP1 TAC1 EIF6 F2 C5orf46 EPHB3 MELK SLC7A5 XPNPEP2 ADAMTS2 PUS7 EFNA1 CTSB CCDC9B MOGAT3 LY6H SLC44A4 JUP MAB21L3 SMIM24 FHDC1 F2RL2 CCNI2 RAB25 PKIB PCSK4 LRRC66 SACK1E CCNJL MUC13 RHBDL1 PCSK9 STEAP2 CYP3A7 DDC CA7 KLK10 ESM1 HOXD11 HOXB5 DCBLD2 DHH PRSS2 FOXN1 ARSL NCR3LG1 UBE2C MAP7 TMEM144 TNFSF18 IHH EPS8L3 NHSL1 GABRP PLEKHA6 EGLN3 SPRR1B B3GNT5 FER1L6 NSUN7 LSR ANXA2 NEU4 CFAP92 ASIC2 PANK1 BICDL2 HNF4A SALL4 BCAS1 MTMR11 PIMREG CLDN14 SULF1 MPP4 ZNF774 IGFL4 NGEF TNFAIP6 COL17A1 XK SLC12A8 CTNNA2 LRRC9 MALL DNMBP ERLN CD276 LPCAT2 PLCH1 ENKUR HTR1F SACK1D TRIM15 LRRC15 OIT3 MMP11 FCGR2A DSG1 SH2D6 UNC5B GPX2 QSOX1 SLC2A12 OLR1 MOSPD1 CERCAM CRYBB3 PLEKHA7 GFPT1 MET CXCL3 IL20RA MEP1A SLCO4A1 SLC35E4 DUOX2 KRT6A PTPRD TRIM40 ZC2HC1C FABP1 CCL26 SFN USH1C ESYT3 SPIRE2 TMEM141 RAB17 CITED1 CLEC5A DMKN NANOS3 CACNB3 CD177 WNT4 HHIP GOLGA8F L1CAM KCTD14 LRP11 MYO6 CLIC3 EEF1AKMT4 TMEM52 SOWAHC C6orf15 SYNGR4 TMEM92 GPRIN2 WWC1 GAS2L3 PKP2 RXFP4 C2CD4A UBXN10 FIBIN UCN3 PLPPR3 FAAH LZTS1 HOXB9 SHH BCO1 RHBDL2 SHISA2 CEL CTSE ANXA4 NOX4 EFNA4 ELOVL6 H1-0 C4BPB ADGRF1 CALU BTBD16 TFRC CCL15 SFRP2 NHSL3 GRIN2B ARHGEF5 MATN3 TINAG SP5 PIGZ TMC7 NWD1 CYB561 CD164L2 ELFN2 POSTN LRRC8E LMO7 CYP51A1 C6orf141 CLIC5 ARHGAP32 HMGCS2 MT1H CCDC187 ELF3 TM4SF20 CILP2 TTYH1 HNF4G DKK3 SERPIND1 MMP2 ANGPTL7 SCEL HOXA2 ERBB3 SULT1E1 SOX11 SLC6A20 BMP8B NLN SERPINE1 RAB6D SLC16A1 AQP5 PMEPA1 PRG4 PPP1R16A EFNB1 TMEM51 EPS8L2 MMP7 OXGR1 AKR1B10 ENTPD8 SNCA BAIAP2 WFDC13 RHOD PAX8 DQX1 ELAPOR1 NHS ALDOB NMUR2 SOX2 KRTAP4-1 DEFB1 NR0B2 TM4SF5 CXCL16 SLC6A8 HPCA ZNRF3 BSPRY RNF128 DMBX1 SLC13A2 EPHA8 CLDN1 TUBAL3 GDNF STK31 CERS1 DNAJC6 SLC44A3 MTCL1 ADAM12 KRTAP5-1 TJP2 BIRC7 MECOM HOXD13 NXPE2 ADAMTS19 KIF5A PIWIL1 IGFN1 CNDP1 LRATD2 LRRIQ4 UGT2B7 TMPRSS4 PKP3 KDELR2 ANKRD22 CACNG8 CEP170B AKR1C4 SEC14L4 DAPL1 GLI2 ITGA3 MISP3 TMEM200A OMD MMP13 SNTB1 CFAP65 NSG2 NIBAN2 SPINT2 ADGRF4 LZTS3 FGFBP1 PSORS1C2 KLK13 ATOH1 FXYD4 LYPD3 STYK1 SLC7A9 CA9 ISM2 ARSI FEZF1 MDK TOX3 ZNF703 SOCS6 SDR16C5 DNAJC15 PADI1 CGB8 LNX2 PRAP1 PLP2 ARL14 PLEKHN1 SDC4 CYP2C9 ONECUT2 MISP C1orf116 REPS2 C1orf210 CKAP4 IGF2BP2 HOXA11 LRAT CYP2F1 SLC1A1 TNNT1 MYH15 PAH CYP26A1 CEACAM18 PTPRR FOXQ1 FGFR3 FLRT3 DCDC2 GREM2 RSPH1 GSDMA ITGB6 NPAS2 FOLR1 ASGR1 PRSS33 BRSK2 SLC9C1 SSH3 LRRTM1 DRC11 AURKA FFAR4 DNMT3B PROSER2 ST18 FOXH1 GBX2 MUC3A SLC44A1 SPDYC TEX11 DEGS2 CLDN18 SYTL5 PLA2G4F NECTIN1 URAD SLC30A1 CFAP263 RP1L1 FHAD1 CHRDL2 COL5A2 C2orf72 CACNG1 BATF2 RIMKLA PDZK1IP1 ALDH3A1 BMP7 TACSTD2 TMEM45B GRAMD2A EPCAM PRSS12 TM4SF4 AQP12A CATSPER1 MANEAL HMGA2 PITPNM3 MUC20 ASB4 GLOD5 SMPX SLC22A11 MELTF TREM1 ENC1 FAP MUC5AC NPTX2 ADORA2B STX19 NPC1L1 ITGA11 ZNF488 MRAP2 MOXD1 CCIN GPR84 ADH4 INPP5J GABRB2 TRPM5 PGC FOSL1 CCDC148 OCLN SHC3 SCAND3 SPATA46 FAM227A PTK7 GGT6 RAVER2 PLAAT2 STARD10 LAMB3 EFNA3 MBOAT2 HOXA13 GPRC5A EDN3 PRND C1QTNF12 MAP3K21 CCN2 KCNK1 CTAGE9 EGR4 MROH6 LURAP1L HES6 CCNP HOMER1 SORCS2 FOXL1 SYT4 HTRA4 ACTL8 KIAA0319 PON1 CYP2W1 ABHD2 BDKRB1 DHRS2 AHNAK2 SMAGP OBP2B CAPN13 S100A14 HAS3 TMEM171 RAET1E MATCAP2 LAMA1 CDHR1 AGAP1 REEP6 FRRS1L HKDC1 HR RDH12 IL17RD FUCA2 APOBEC1 TPMT ZNF57 SERINC2 FABP2 KCNH6 GALNT3 ESRP1 NUDT10 SFRP4 LY6G6F CCL7 LAPTM4B TRIM29 SHROOM2 DNAJC22 SLC25A10 PRELID2 CDX2 TRIM36 THEM6 CLDN6 IGF2BP1 HSD11B2 ERICH2 DUOXA1 NXF3 AKNAD1 COL10A1 TIGD4 ROS1 PADI2 CD24 COL28A1 SYT8 TP53AIP1 PTGES3L IBSP KRT40 GPSM2 COL6A3 WNK4 SERPINA4 ALDH18A1 GATA5 SLC9A2 PRRT1B CEACAM5 HS6ST2 LEFTY1 PGBD5 DNAH5 SLAMF9 DOC2A FXYD3 ELF5 GCNT3 MPZL2 CERS6 CREB3L3 ST6GALNAC5 NDFIP2 PDZD8 RHPN2 USP43 PLBD1 DOCK5 STX3 AGRN MOGAT2 DAGLA SPARC SAMD13 UGT1A1 AMOT KLK6 DCX MSI1 DSP LACTB2 PCDHGA10 CLDN4 CAMSAP3 ANKS4B VSTM2L NAT16 DEPDC7 RAB27B NECTIN4 PDX1 SIX4 CCL24 CYP3A5 PRLR MGAM IL22RA1 POU5F1B HOXB6 CYP2J2 LIPG NR6A1 SQLE TAF7L AUTS2 MYO1A LYZ SGK2 SH3BP4 ACAN ST6GALNAC2 STPG4 B4GALNT3 TGFB2 FOXA3 SHF ASAP2 SLC2A1 ZNF536 ITGA2 PCSK1 CDH16 MAB21L1 NEFL TRIM31 PMP2 PLCB4 NPY NMU CDH3 NOS1AP FOXD1 STEAP3 CASP5 ARSD MALRD1 VSTM5 STAP2 B3GALT5 SACK1B TMEM97 SCN7A HOXB8 MCU ITGBL1 ANXA3 SRC TRIB3 PITX2 MYB GOLGA8G MYORG NEUROG2 LY6G6D BRINP1 CTSV CGREF1 NR2F6 SOX10 CHSY3 GPR143 KLK12 SLPI TMPRSS13 GLYATL1 NIPAL1 PRDM12 SULT1C3 CLDN7 CXCL8 MEX3A TMEM82 FAM135A COL16A1 PRDM13 SAPCD2 AADAC ANLN ECM1 ZP3 NEK2 CFAP144 TLCD3A CYP2C19 SAMD12 DMBT1 FGF20 AQP9 EMILIN3 FRAS1 KIF1A MSLN ACE FOXD3 CYP2C18 CTXN1 MYEOV SEMA3B ETV4 ALDH3B2 SMKR1 SAMD5 PHKA1 BAMBI PLEKHG6 KIF4A SACK1H MXRA5 FOXA1 AQP6 CRIPTO RAB19 CTH UGGT2 GAST EPN3 CLDN23 FAM181B DNAH2 CMTM4 ANO1 PLCD3 CPA3 AREG OBP2A VEGFA MMP20 TM4SF1 PITX1 SPRR1A ST14 C9orf152 CCN4 INSC CDHR5 CYP4F2 VIL1 SH2D5 LY6G6C TRIM10 MYOF C1orf105 PDIA4 CHST1 TEAD4 GMDS PROM1 EPHA2 NALCN SFRP5 ALPG TGFA KRTAP5-5 PIGR TNNI3 TTC39A GPA33 EVA1A DNAAF11 IGSF3 PRRG2 CREB3L1 IL36R NKD2 DSG3 ZNF214 ZPLD1 PLCB3 LONRF3 ARSJ MPZ COX6B2 CLDN2 IL36G GIPC2 ULBP2 CPNE7 CACNA1D EXPH5 TBC1D2 NKAIN4 CHDH VGF S100A6 S100A11 CPA6 MYOZ3 OR51E2 CLRN3 FGF19 GJB5 SNORC GTF2IRD1 ANTXR1 PRSS16 HNF1A MYO10 PRELID3B SNX7 IER5L ARX HES1 SORD SLC26A6 TACC2 EVPL IGF2BP3 TRIM2 KRT17 FUT2 CCR3 DMRTA2 UGT1A6 RNF43 HOXA3 SHROOM3 INHBA ASCL2 MMP12 GRHL3 KIAA1549L CDA TNNI1 SHTN1 SPATA17 GLRA2 STX1A PALM3 RAB3B CDH17 SPP1 AXIN2 WNK2 CES3 BEND3 C3orf80 C9orf50 CCKBR P4HA2 EPS8L1 NLRP12 EPHA7 TMEM132B SCGB3A2 S100P BCAR1 GABRD PTPN5 SLC30A10 MUC5B KLK11 HTR1D SPRED3 DDR1 P2RY2 PKLR CADPS OTX1 PRKCG TINCR NUP62CL RNF183 BHLHE40 CTXND1 DSG4 NEK3 MLEC MYRF PCDHGB5 TSPAN8 GJB1 CEACAM7 IER3 TMT1B CHAC1 SLC39A4 GRIN2D RP1 DDAH1 CA13 SYT10 GABRE IMPG1 PI3 RBFOX1 CCND1 MFAP2 LGR4 IL17RE IRX2 COL22A1 ADGRG1 GPX8 CTBP2 NTMT2 CFAP74 FIBCD1 GRIK2 RARRES1 GRIK3 MCIDAS MT1G PNMA2 KLC3 EDN2 PPP1R13L SLC38A5 KRT6C DLX2 LRRC4C KRT83 SGMS2 CNKSR1 SOX4 GAD1 TMEM238L SLC39A11 WDR72 ECEL1 WIF1 CDR2L CAPN8 PRRG4 PRSS22 CANT1 PFKFB4 BMP4 LRIT2 CA2 EPB41L4B PCP4 PCDH8 HMX3 HAS2 NKAIN3 SOSTDC1 PVR FERMT1 ARHGEF28 GLB1L2 RAPGEFL1 SLITRK6 RSPH3 MKRN2OS TGFB3 STXBP6 DLG3 MACC1 HAPLN1 TNNC2 RPP25 TRPM4 KHK B4GALT6 KRT16 CGB5 SLC10A5 CXCR2 FAR2 CYP4F11 IL37 CDK18 SKA3 PCDH1 DIPK1C ATP2C2 SLC30A2 EREG F7 ST6GALNAC1 C3orf85 DECR2 CLDN3 ONECUT3 ACBD7 GSTO2 KRT6B CORIN NRCAM LHFPL3 LANCL3 MROH7 SP8 TGFBI SPACA4 UGT8 TUBB3 NUDT15 KLHDC8A OGDHL RAB40B TTLL2 MSR1 VSNL1 PLAUR GXYLT2 CXCL11 CDKN2A SLC7A1 PAK6 ACP3 ATP7B PARD6B FAM3B SNAI1 RGS4 KBTBD12 SPR TGIF1 R3HDML SIM2 GSDMC TNFSF15 IYD DHCR24 DLEU7 PAX6 RBBP8NL TESC REG4 CACNG4 ERN2 MMP3 POF1B P4HA3 LRATD1 HDAC11 APLN CBARP LIPH ASB9 ADGB CES2 BACE2 TMEM215 KIAA1549 MAG ECT2 GPNMB NFE2L3 SLC6A4 SLCO1B1 PTPRO F11R FUT6 TMEM238 COL1A1 TRH KRT7 KLF5 PLXNB3 ATP8B1 COL2A1 CRYBG2 GDA CDC50B GPR158 PLP1 CDC42BPG RASL11B PODNL1 ARHGEF16 RBM47 KLK4 BCL2L15 PTGFRN CHRM1 GOLIM4 SOX1 CRACR2B PARD3 MYO1D LAMP5 INHA CMTM5 PLOD3 NAT2 KLHL23 CFTR FOXS1 AGR3 PODXL2 FRMD5 PPP1R14C NTSR1 LHFPL7 PRR5-ARHGAP8 PPP1R1B MFSD2A ART5 PLEKHH1 TSPAN12 VWA3B FNDC1 HEPH POU2AF2 STRA6 NEURL3 GRM8 FUT3 GRHL2 PROX1 CLDN12 HOXB13 MACROD1 CST1 SPMIP5 TMEM278 OLFML2B CNGA1 AIFM3 ALDH1B1 STC2 EVX1 PLEKHS1 SLC28A3 NRXN1 GALNT5 GJB4 KCNK9 S100A10 POU2F3 DCSTAMP DLX3 ALLC SSX2IP CREG2 MMP1 FOXA2 FNDC10 PTPRN SULT4A1 TBC1D30 TRIM58 HOXB7 ID1 CPA4 AMACR PCSK2 FAT1 NCMAP ANKRD13B IQGAP3 TTPA A1CF AOC1 LGR6 RAD51AP2 PRIMA1 ACOT11 CRIPTO3 KCNJ3 MUC4 KCTD4 GALNT6 FAM222A HECW1 GP2 DHCR7 SLC12A2 TAS2R38 KRT8 DNAJC12 THBS4 TNFRSF12A RASSF10 OR2A7 CYP1B1 SCRG1 SLC31A1 HABP2 KRT20 AKR7A3 A2ML1 GSTA1 FHL2 JPH1 ESPN FBP1 SDC1 SULF2 TNNC1 BNIP5 CTTNBP2 TMEM176A MID1 ITPKA SEMA4G GPRC5C BAIAP2L2 STEAP1 CA12 RHCG PERP SPINK1 FPR3 FREM2 MYH16 PSCA ABCC2 EGFL6 HPDL FGF18 RAP1GAP RAB5IF NOTUM F2RL1 TMEM139 BAIAP2L1 LGR5 SLC39A2 CDCP1 DEUP1 FOXJ1 AQP8 MPST COL4A1 KRT15 POFUT1 SACK1A SFTA2 SHISA9 WFDC10B RIPPLY3 KPNA7 OXTR NTM NEBL XDH CCDC74A AVPI1 KLHDC7A SLC3A1 COL5A1 CNTN2 IFI27 RAET1L DRP2 GALNT12 PPBP KIAA2012 GPR78 TRPV4 PLA2G2F ABCC3 GOLT1A COL9A3 CRABP1 CSTL1 PTPRZ1 SLC11A1 ACSL5 YBX2 CLCN5 TTLL6 DRGX GGCT PRR5L MYBPC1 SERPINA10 ABHD17C OMP SLIT2 SH3TC2 POU3F2 PPL ELAVL2 SPMIP1 TBX10 NPSR1 LIF MT3 VDR KIF12 TFF2 PLA2G4D POU6F2 BGN RASEF FARP1 INAVA TNS4 CCL13 DIO2 RAB15 IL1RN DLX5 ADAMTSL5 SLC7A8 HGD PLAU LRRC75B PRR36 VGLL1 ATP1B1 CDX1 GRHL1 ASIC1 CHRNA5 SPINT1 PTPRU CDC42EP5 DACH1 FKBP10 ABCA12 LRRC36 ASCL5 XKR9 QPRT KDELR3 NOXA1 BMPR1B DNAH14 LRP4 BLACAT1 SYT7 NPY4R HPGD HCN1 GAL3ST2 MCMDC2 CTSK PLS1 PLXDC2 HEPACAM2 ANXA13 TBC1D8B PPM1H CLDN9 CTAGE6 TTBK1 RETN ARFGEF3 KRTCAP3 CYP39A1 FAM110C DACT1 TJP3 EPHB2 EPHA10 ANOS1 PHLDA2 ITGA6 KRT12 GRK1 SBSN PRSS8 LAD1 CARTPT PHYHIPL WFDC2 EFNB2 TUFT1 CLBA1 LLGL2 MICALL2 MB21D2 NOS2 CST2 RIPK4 SOX9 ANKRD9 GALE FSTL5 GDF15 GFRA3 RIMBP2 SPTBN2 RCOR2 WASL GIPC1 WDR31 LRP6 CHN2 STYXL2 PROM2 PHETA1 TMEM98 KRT19 LAMC2 CRYBA2 CBY2 SHANK2 ABCA13 IGSF23 ALDH3B1 SULT2B1 SERPINA1 S100A2 RASGEF1C SV2C MUC17 GREP1 CHRM3 KCNQ3 AFDN RAB11FIP1 NAGS PLA2G10 CYP2B6 ESRP2 PNLIPRP2 CRYZL2P-SEC16B OLFM4 NHERF4 PLPP2 ALPI DIAPH3 VSIG2 LUM S100A16 AHCY MLPH PNPLA3 NAPRT COL1A2 TNFRSF19 PLXNB1 PRSS3 DRD2 SLC67A1 TTC6 TMPRSS5 SLC9A3 SLC28A2 AJUBA AMN CLCN2 AQP12B SEMA3C ETV1 PGCKA1 TAFA5 AADAT RNF186 ARMC9 AMELX VDAC1 PTK6 RAET1G ARHGEF10L C1QL1 QPCT TMEM125 SERAC1 TMEM132A STC1 MMP14 BZW2 FCGR1A SLC16A3 VWA2 ITGB8 TFCP2L1 TMEM145 GNGT1 PLEK2 ABHD12B AUNIP FRK PROC TFAP2A PPP1R36 PAQR4 SCNN1A ALDOA MUC12 GGH PSAT1 FOXD2 CHP2 MAP7D2 CDH11 DPEP1 HUNK PPFIA2 TSPAN6 FZD5 CRTAC1 SLC15A1 CEACAM1 MIPEP CBLC LCN2 STOML3 LYPD6B SOWAHB KRT23 NBL1 MGAT4B LRG1 SGPP2 SLC52A3 CHST13 MUC1 BMAL2 PNPLA1 HRH1 MUCL3 TH ARHGAP40 SLC22A2 CRYL1 CGN TMEM72 OSCAR CPLX2 BCAN CD9 TBX20 KLK7 SLC35D3 SPOCK1 PYCR1 DKK4 GRM1 ARHGAP39 SH2D4A AP1M2 NAALADL2 COMP KISS1 POGLUT2 RETNLB CAPN9 CELF5 PRR15L MAB21L4 ZNF750 SLC35A2 GAP43 MMP15 NRARP TENM2 CKMT1B FOXE3 SLC6A7 CKB LGALS4 AGR2 FSIP2 BARX2 MARVELD3 SLC52A2 TMPRSS3 TFF1 ARHGEF35 ITGAV ASPN HTR2B IGFL2 EPPK1 PPFIA4 HOOK1 SLITRK5 LRRC73 KRT81 SLC38A4 LOX MNMIP1 MMP8 IL11 CDH1 DNAAF3 CSTB MICAL2 FMN1 PHGR1 BEAN1 MXD1 GAL EMX1 PDSS1 XYLB ART3 NKAIN2 SMIM31 CDCA7 PLLP INSYN2A MSMO1 DRAXIN FGF5 EPYC CCDC175 ERBB2 RIN1 UGT2A3 PLA2G12B ADAP1 LGALS7B C6orf132 NBPF4 NCAM2 SYT13 SMIM22 GABRB1 CCN3 ALDH1L2 CENPW LRRC19 EFNA2 KCNK5 KCNS3 EPHB4 SHB MYH4 CYP19A1 RSPO2 CDH10 ERO1A GABRA3 ANKRD18A TPRN ASL CEACAM6 SPOCD1 MNX1 CDK5R2 MSX2 CPA2 DLX1 KCNE3 PCDHB14 CHST5 PAX9 ILDR1 SLC22A4 MS4A8 GEM PON2 C5orf52 THY1 SERPINB5 EPHA5 CARD10 TONSL KCNG3 TBX3 SACK1F GNPNAT1 AKR7L ANKRD40CL TMEM150B LOC102724971 CLEC19A ABO ATP9A SLC2A10 ACE2 KLRG2 RFLNA KRT86 MGAM2 NBPF6 RTKN KCNJ15
Column: 41467_2025_63200_MOESM7_ESM.xlsx-Annotation-Unnamed_6

Paper: PMC12373725 (part 1 of 2)
